Gene lists read by software from the paper's tables and supplementary files (Rummagene). Names were converted to human gene symbols, whatever the organism studied; row order is not kept.

Genes (26): GRK5, ATG7, CORO1C, HMGB1, REV3L, KPNA4, ADAM28, SOX5, ROCK1, STAT3, CDK4, GOT1, PTEN, SOX4, AK4, YAP1, ROR1, KRAS, TRIM65, ABCC1, HK2, FOXR2, FXR1, E2F7, NFIB, ABCG2
Column: main.nxml-Table_3-Target

Paper: PMC11145355
